Paper: PMC10989083
Gene lists read by software from the paper's tables and supplementary files (Rummagene). Names were converted to human gene symbols, whatever the organism studied; row order is not kept.

Column: IMT2-3-e165-s002.xlsx-1C-C1; IMT2-3-e165-s002.xlsx-S1C-C1
Genes (8): C9, C2, C7, C4A, C6, C3, C5, C12orf57
